Paper: PMC9951574
Source: Rummagene, which extracts columns of genes from supplementary tables. Genes are given as human symbols even where the study used another organism, and not in the table's order.

Column: JDI-14-364-s003.docx-0-Symbol
Caption: Expression Omnibus and target genes of active ingredients of S. acutum (Figure 2c, Table **S4**)  Table S4 | Information about 14 intersection genes between Gene Expression Omnibus and target genes of active ingredients of Sinomenium acutum  Click here for additional data file
Genes (14): ADRA1A, ADRA1B, ADRA2C, ADRB2, BCL2, CA2, CHRM5, GRIA2, JUN, NCOA2, PRSS1, PTGS1, PTGS2, RXRA

Column: JDI-14-364-s001.docx-0-Symbol
Caption: target proteins were converted into target genes through Perl language. As shown in Table **S3**  Table S3 | The related target genes  Click here for additional data file
Genes (48): ADRA1A, ADRA1B, ADRA1D, ADRA2B, ADRA2C, ADRB2, AR, BACE1, BAX, BCL2, CASP3, CASP8, CASP9, CHRM1, CHRM2, CHRM3, CHRM4, CHRM5, CHRNA2, CHRNA7, DPP4, DRD1, F2, GABRA1, GABRA2, GABRA5, GABRA6, GRIA2, HSP90AA1, JUN, KRIT1, MAP2, NCOA2, OPRD1, OPRM1, PDE3A, PIK3CG, PON1, PPARG, PRKACA, PRKCA, PRSS1, PTGS1, PTGS2, RXRA, SCN5A, SLC6A4, TGFB1

Column: JDI-14-364-s001.docx-1-CHRM1
Caption: target proteins were converted into target genes through Perl language. As shown in Table **S3**  Table S3 | The related target genes  Click here for additional data file
Genes (20): ADRA1B, ADRA1D, ADRA2B, ADRA2C, ADRB2, CA2, CHRM2, CHRM4, CHRM5, DRD4, DRD5, HSP90AA1, KRIT1, OPRD1, OPRM1, PRKACA, PTGS2, RXRA, SCN5A, SLC6A4
